Source: Rummagene, which extracts columns of genes from supplementary tables. Genes are given as human symbols even where the study used another organism, and not in the table's order.

Genes (6): ATF2, CHN1, CIRSR, DLX2, ITGA6, PDK1
Column: 12711_2023_814_MOESM1_ESM.xlsx-TableS1-Unnamed_4
Caption: farm. After filtering homozygous variants shared by these two EB-affected calves with information from 503**1**  Additional file 1: Table S1. List of candidate variants for a new recessive form of JEB in Charolais cattle

Paper: PMC10258996
